Source: Rummagene, which extracts columns of genes from supplementary tables. Genes are given as human symbols even where the study used another organism, and not in the table's order.

Genes (26): CD40 CCL4 CXCL10 CCL20 CDCP1 CTRC CCL23 CXCL5 CCL3 CX3CL1 CCL19 CCL28 ADM CCL17 CTSL CXCL11 CD244 AXIN1 CST5 CXCL1 CD8A CD5 ADA CD6 CCL25 CCL11
Column: 41598_2025_96161_MOESM1_ESM.pdf-20-Unnamed_0

Genes (15): TNFRSF9 TSLP SPON2 VEGFA TNFSF14 STAMBP TNFSF10 SRC SULT1A1 LTA SOD2 SORT1 TNFSF11 TNF TNFSF12
Column: 41598_2025_96161_MOESM1_ESM.pdf-21-SLAMF1

Genes (7): ADM CTSL CD244 KITLG TNFSF11 LTA HGF
Column: 41598_2025_96161_MOESM1_ESM.pdf-22-Proteins

Genes (26): CXCL10 CX3CL1 CXCL11 VEGFA CXCL9 CCL19 STAMBP SPON2 ADA OSM PRSS8 IL6 DNER CCL3 TNFSF10 SORT1 SIRT2 CDCP1 TNFRSF11B CXCL8 TNFSF14 IL7 CCL23 CD6 IL10 CD40
Column: 41598_2025_96161_MOESM1_ESM.pdf-23-cov2_ab_anti_spike

Genes (27): AXIN1 IL18 CTRC CST5 PRSS27 TNF CD8A CCL28 CCL17 CXCL1 TNFSF12 SULT1A1 CCL20 CXCL5 TSLP CXCL6 SLAMF1 TNFRSF9 CCL4 ANGPT1 SERPINA12 SOD2 CD5 MMP7 SRC CCL25 CCL11
Column: 41598_2025_96161_MOESM1_ESM.pdf-24-GDNF

Genes (24): GLO1 ARTN IL33 IL20RA IL20 IL2 IL2RB BOC NRTN DECR1 CD84 IL13 AGRP IL24 IL5 AMBP CXCL1 DCN ADAMTS13 CD40LG LIF CEACAM8 IL4 FABP2
Column: 41598_2025_96161_MOESM1_ESM.pdf-25-Protein

Genes (24): PTX3 PGF LPL HAVCR1 TNFRSF10A PRELP THBS2 HMOX1 MERTK XCL1 IL6 REN TNFRSF10B SLAMF7 MARCO TNFRSF11A PAPPA SELPLG IDUA IL17D TEK TF IL27 VSIG2
Column: 41598_2025_96161_MOESM1_ESM.pdf-25-Protein_1

Paper: PMC11997227
